Gene lists read by software from the paper's tables and supplementary files (Rummagene). Names were converted to human gene symbols, whatever the organism studied; row order is not kept.

Genes (19): AACS, AHNAK, ARHGAP23, ATP2B1, BCLAF1, EIF3B, EIF4G3, EPB41, EPHA3, FBLN1, INCENP, PCNX2, RRM2B, SFMBT2, STON2, TBC1D14, UBE3D, UBQLN4, ZMYND11
Column: 13048_2022_Article_1014.nxml--Gene_symbol
Caption: CSCs to evaluate the role of circRNAs in ovarian CSCs. As shown in Fig. **1**  The top 10 upregulated and downregulated circRNAs from ovarian cancer stem cells compared to monolayer cellsBCLAF1FBLN1ARHGAP23AHNAKSTON2AACSINCENPUBQLN4RRM2BATP2B1SFMBT2EPHA3UBE3DPCNXL2EPB41EIF3BEIF4G3TBC1D14ZMYND11

Genes (1509): AACS, AAGAB, AARS1, AASDH, ABCC1, ABHD17B, ABHD18, ABHD6, ABHD8, ABL1, ACACA, ACACB, ACAD10, ACADM, ACBD6, ACIN1, ACO1, ACP6, ACTR2, ACTR3, ACTR3B, ADAM17, ADAM22, ADAM32, ADAM8, ADAM9, ADAMTS17, ADAMTS6, ADIPOR2, ADK, AEBP2, AFDN, AFG3L2, AGAP1, AGTPBP1, AHCY, AHCYL2, AHNAK, AHNAK2, AKAP17A, AKAP7, AKAP8L, AKNAD1, AMBRA1, AMMECR1L, ANAPC7, ANKFY1, ANKHD1, ANKIB1, ANKRA2, ANKRD12, ANKRD13C, ANKRD17, ANKRD27, ANKRD30B, ANKS1A, ANKS1B, ANO2, ANP32B, ANXA6, ANXA8, AOPEP, AP1B1, AP1S1, AP2A2, AP2M1, AP3S1, AP4B1, AP4E1, APBB1IP, APBB2, APLF, APOBEC3C, APP, APPL1, APRT, ARCN1, ARF3, ARFGEF2, ARHGAP10, ARHGAP12, ARHGAP23, ARHGAP32, ARHGAP35, ARHGAP42, ARHGAP6, ARHGEF10L, ARHGEF12, ARHGEF2, ARHGEF26, ARHGEF28, ARID2, ARID5B, ARL13B, ARL6IP4, ARMC9, ARMCX4, ARPC1B, ARPC2, ARVCF, AS3MT, ASAP1, ASCC2, ASCC3, ASH1L, ASH2L, ASL, ASPH, ASXL1, ATAD1, ATAD2B, ATF6, ATF7IP2, ATG3, ATG4C, ATIC, ATL3, ATM, ATP13A1, ATP2B1, ATP5F1A, ATP5F1C, ATP6V0B, ATP9B, ATRIP, ATRNL1, ATRX, ATXN10, ATXN2, ATXN3, ATXN7, AURKA, AUTS2, B3GALNT2, B3GLCT, BACH1, BACH2, BAGE4, BANP, BARD1, BAZ1A, BAZ1B, BBS9, BBX, BCAR3, BCKDHA, BCKDHB, BCL2L2-PABPN1, BCLAF1, BCLAF3, BCORL1, BCR, BEND3, BICD2, BIRC2, BIRC6, BLTP3A, BMPR2, BMS1, BNC2, BNIP2, BPNT1, BPTF, BRAF, BRAP, BRCA1, BRD8, BRF2, BRWD1, BRWD3, BTBD10, BTBD7, BUD13, C1orf50, C2CD5, C2orf42, CAAP1, CACNA2D1, CACUL1, CALCOCO2, CALR, CAMLG, CAMSAP1, CANX, CAP2, CAPRIN1, CARHSP1, CASK, CAST, CCDC138, CCDC150, CCDC169, CCDC18, CCDC180, CCDC47, CCDC57, CCDC66, CCDC7, CCDC9, CCDC90B, CCNB1, CCND1, CCND2, CCNT1, CCNT2, CCNYL1, CCT2, CCT3, CCT4, CD2AP, CD320, CD74, CD99L2, CDC14B, CDC25C, CDC42, CDC42BPA, CDC73, CDCA7, CDK13, CDK14, CDK5RAP2, CDS2, CDYL, CEBPZOS, CECR2, CELF1, CENPI, CEP112, CEP128, CEP162, CEP192, CEP295, CEP350, CEP57L1, CEP70, CEP76, CEP85, CEP85L, CEPT1, CFL1, CHAF1A, CHCHD10, CHD1L, CHD2, CHD3, CHD6, CHD7, CHD9, CHIC1, CHMP4A, CHN1, CKAP5, CLASP1, CLASP2, CLEC16A, CLIP1, CLNS1A, CLOCK, CMC1, CNN2, CNN3, CNOT10, CNOT6L, CNOT8, CNP, CNTNAP3, COA8, COBL, COG2, COG5, COL3A1, COL6A2, COMT, COP1, COPG1, COPG2, CORO1C, CPAP, CPLANE1, CPNE1, CPSF6, CPT1A, CRACD, CRAT, CREB1, CREB3L1, CREB3L2, CREM, CRKL, CRLF3, CSDE1, CSE1L, CSF2RA, CSGALNACT2, CSNK1G3, CSPP1, CST3, CSTF3, CTBP2, CTCF, CTDP1, CTNNA1, CTTN, CUL5, CUX2, CWC27, CWF19L2, CYFIP1, CYP24A1, DAZAP1, DBNL, DBP, DCAF1, DCAF17, DCAF6, DCBLD2, DCTN4, DCUN1D4, DDHD1, DDR1, DDX10, DDX17, DDX21, DDX50, DDX55, DDX6, DEF6, DEK, DENND4C, DENND5A, DENND5B, DET1, DEUP1, DGCR8, DGKI, DHDDS, DHRSX, DHTKD1, DHX30, DHX33, DIAPH1, DICER1, DIDO1, DLG1, DLG5, DLST, DMC1, DNA2, DNAH14, DNAI4, DNAJC11, DNAJC3, DNM1L, DNM2, DNMBP, DNMT1, DNMT3A, DOCK1, DOCK10, DOP1A, DOT1L, DPM1, DPP3, DPP8, DPY19L1, DPYSL2, DRC4, DRC8, DRG1, DUSP16, DUSP22, DUSP3, DUSP9, DYM, DYNC1H1, DYNC2H1, DYNLL1, DYRK1A, DZIP1, ECPAS, EDC3, EDEM2, EED, EEF1A1, EEF1E1, EEF2, EEFSEC, EFCAB6, EHBP1, EHMT1, EIF1, EIF2AK1, EIF2AK2, EIF2AK3, EIF2S2, EIF3E, EIF4A2, EIF4A3, EIF4B, EIF4ENIF1, EIF6, ELF1, ELF2, ELK4, ELMO2, ELOVL5, ELOVL6, ELP3, EMB, EMC2, EML2, EML4, EMSY, ENO1, EPB41, EPB41L5, EPHA3, EPHX2, EPRS1, ERBB2, ERBIN, ERC1, ERCC5, ERCC6L2, ERGIC1, ERICH1, ETFA, ETFDH, EVC2, EVI5, EXOC6, EXOC6B, EZH2, FABP6, FAF1, FAF2, FAM107B, FAM114A2, FAM13B, FAM169A, FAM185A, FAM193A, FAM216A, FAM219B, FAM228B, FANCD2, FANCL, FANK1, FARP1, FARP2, FARS2, FAT1, FBLIM1, FBLN1, FBXL16, FBXL20, FBXL4, FBXL5, FBXO25, FBXW4, FBXW7, FBXW8, FGF12, FGGY, FHIP1A, FIP1L1, FKBP3, FKBP5, FLNA, FLNB, FLNC, FLVCR1, FNBP1, FNDC3A, FNDC3B, FNTA, FOXN2, FOXN3, FOXO1, FOXO3, FOXO3B, FREM2, FRMD3, FRYL, FSD1L, FSTL1, FTO, FUNDC1, FXR1, G6PC3, GABPB2, GALNT18, GAPDH, GATAD2B, GDI2, GEMIN5, GFPT1, GGPS1, GIGYF2, GINS1, GIT2, GLG1, GLS, GLT1D1, GLUD1, GLYR1, GMPS, GNB1, GNE, GNG5, GNPTAB, GOLGA4, GOLM1, GON4L, GOSR1, GPATCH8, GPBP1, GPD1L, GPHRA, GPHRB, GPN3, GREB1L, GRHPR, GRIP1, GRK3, GSDMD, GSE1, GSR, GTF2E2, GTF2H2C_2, GTF2H3, GTF2I, GTF2IRD1, GUSB, H1-2, H1-3, H1-5, H2AC12, H2AC14, H2AC15, H3C4, H4C5, H4C9, HACE1, HAT1, HAUS6, HDAC3, HDAC9, HDGFL3, HDX, HEATR5A, HELLS, HERC1, HERC2, HERC4, HERPUD2, HIF1A, HM13, HNRNPA1, HNRNPA1L2, HNRNPA2B1, HNRNPAB, HNRNPC, HNRNPH3, HNRNPM, HNRNPU, HNRNPUL1, HOMER1, HOMER2, HOOK3, HP1BP3, HPF1, HPRT1, HSDL2, HSPA12A, HSPA9, HSPG2, HUWE1, HYCC1, IARS1, IBTK, ICA1, ICAM1, IDE, IFFO1, IFI30, IFITM2, IGDCC4, IGF2BP1, IL12RB2, ILF2, ILKAP, ILRUN, INCENP, INO80, INO80D, INPP4B, INPP5B, INTS12, INTS4, INTS7, IP6K2, IPO11, IPO7, IRAK1BP1, IRAK2, ITCH, ITGAL, ITGAV, ITGB3BP, ITGB6, JAK1, JARID2, JMJD1C, JUN, JUP, KANK1, KANK2, KANSL1L, KAT2A, KAT7, KATNAL1, KCNH1, KDM1A, KDM4B, KDM4C, KEAP1, KHDRBS1, KIAA0319, KIAA1586, KIF11, KIF13A, KIF14, KIF15, KIF2A, KIF2C, KIF3A, KLC1, KLF6, KLHL2, KLHL20, KLHL3, KLHL5, KLHL8, KMT2C, KMT2E, KNL1, KNOP1, KNTC1, KPNA5, KPNB1, KRABD5, KRIT1, KRT15, KRT6B, KRTCAP2, KTN1, LAMC1, LARGE1, LARP1B, LARP4, LAS1L, LATS2, LCK, LCLAT1, LDHB, LHPP, LIFR, LIN54, LMNB1, LMO7, LNX2, LONP1, LONP2, LPCAT1, LPGAT1, LPIN1, LPP, LRBA, LRCH3, LRIG2, LRMDA, LRP6, LRPPRC, LRRC37A, LRRC37A3, LRRC37B, LRRC61, LTBP3, LYRM7, MAGOH, MAML3, MAN1A2, MANBA, MAP2K4, MAP3K2, MAP3K4, MAP4, MAPDA, MAPK9, MAPKAP1, MAPKAPK2, MAPKBP1, MARCHF1, MARK1, MARK3, MARK4, MASTL, MCC, MCCC1, MCM3, MCM5, MCM8, MCTP2, MDM2, ME2, MED1, MED14, MED17, MED4, MEIOB, MELK, MEMO1, MESD, METAP2, METRNL, METTL15, METTL5, MFF, MFN2, MFSD11, MGA, MIA3, MIB1, MID1, MID2, MIGA1, MIMS1, MINDY3, MIPOL1, MITD1, MKLN1, MLF2, MNAT1, MND1, MOCS1, MPZL1, MR1, MRAP2, MRPL22, MRPL30, MRPL58, MSANTD3, MSH2, MSH3, MSI2, MSRA, MTA3, MTCL1, MTDH, MTHFD1L, MTHFD2L, MTNAP1, MTPN, MTREX, MTRF1, MTUS1, MTX2, MX1, MYBL1, MYBL2, MYCBP2, MYH9, MYLK, MYO10, MYO1C, MYO1G, MYO9A, MYSM1, N4BP2L2, NAA16, NAB1, NALCN, NAP1L1, NAP1L4, NAPG, NARF, NAV3, NBAS, NBEA, NBEAL1, NCAPH, NCOA7, NCOR1, NCOR2, NDE1, NDST1, NDUFAF3, NDUFV2, NECTIN3, NEDD8, NEK4, NEK9, NEMF, NES, NF1, NFATC2, NFATC3, NFIC, NFX1, NHSL1, NID1, NIPBL, NIPSNAP3A, NKIRAS2, NKTR, NLRC5, NMNAT1, NOCT, NOL10, NOMO1, NOMO3, NONO, NOX4, NPEPPS, NPHP1, NPHP3, NPRL3, NR6A1, NRBP1, NRDC, NSD2, NSD3, NSFL1C, NSMCE2, NSMCE4A, NT5C3A, NUCLEOLIN, NUDC, NUDT4, NUDT9, NUP107, NUP155, NUP188, NUP54, NUSAP1, OAT, OBI1, OBSCN, OGA, OGFOD3, OMA1, OPHN1, ORC3, OSBPL10, OXNAD1, PAFAH1B2, PAK2, PALD1, PAPSS1, PARD3, PARG, PATJ, PAX5, PBX3, PCBP2, PCCA, PCCB, PCM1, PCMT1, PCMTD1, PCNT, PCNX1, PDAP1, PDCD10, PDCD1LG2, PDE4DIP, PDE8A, PDHX, PDIA3, PDIA6, PDK1, PDLIM5, PDPR, PDS5A, PDSS1, PDXDC1, PDZD2, PDZRN3, PEAK1, PGAM5, PGAP1, PGGT1B, PGM2L1, PGS1, PHACTR1, PHACTR2, PHACTR4, PHAF1, PHAX, PHC3, PHF20, PHF21A, PHF7, PHGDH, PHIP, PHKB, PHKG1, PHRF1, PHTF1, PHYKPL, PI4KA, PIAS1, PICALM, PIGB, PIK3C2B, PIK3CD, PIP5K1A, PIP5K1C, PITPNB, PITRM1, PKD2, PKDCC, PKN2, PLCG2, PLEKHA2, PLEKHA5, PLEKHB2, PLEKHM1, PLEKHM2, PLOD2, PLPBP, PLXND1, PMS1, PMS2, PNN, PNPT1, POFUT3, POLA1, POLI, POLQ, POLR1A, POLR1E, POLR2A, POLR3G, PPA2, PPFIA1, PPHLN1, PPIL4, PPIL6, PPL, PPM1A, PPM1D, PPP1CB, PPP1R12C, PPP1R21, PPP2R3A, PPP3CC, PPP6R1, PPP6R2, PPP6R3, PRC1, PRDM5, PRDX3, PRELID3A, PRIMPOL, PRKACB, PRKCA, PRKCB, PRKD3, PRKRIP1, PRPS2, PRPSAP2, PRR11, PRR5L, PRRC2B, PRRG1, PRUNE1, PSD3, PSMB1, PSMC6, PSMD1, PSMD13, PSMD14, PSME3, PSME3IP1, PSME4, PSPC1, PTBP2, PTEN, PTGES3, PTGR1, PTK2, PTP4A2, PTPN12, PTPN2, PTPN4, PTPRA, PTPRF, PTPRG, PUM1, PUM2, PUS7, PWP2, QKI, R3HCC1L, R3HDM1, RAB11FIP5, RAB12, RAB23, RAB27A, RAB2A, RAB5C, RAB5IF, RAB6A, RAB7A, RABEP1, RABGAP1, RABGAP1L, RABL2B, RAC1, RACGAP1, RAD18, RAD23B, RALB, RALGAPA1, RALGPS2, RANBP17, RANBP9, RAP2B, RAPGEF5, RAPGEF6, RARS1, RASA1, RASD2, RAVER2, RBBP6, RBBP8, RBFOX1, RBL1, RBL2, RBM22, RBM23, RBM27, RBM33, RBM39, RBM6, RBMS2, RBPJ, RCC1L, REL, RELL1, RERE, REV1, REV3L, RFC4, RFC5, RFX3, RHOBTB3, RHOT1, RIMKLB, RIMS2, RMDN2, RMDN3, RNF10, RNF111, RNF121, RNF13, RNF138, RNF167, RNF2, RNF214, ROBO1, RPH3AL, RPL11, RPL13A, RPL14, RPL24, RPL39, RPL5, RPL8, RPRD1A, RPRD1B, RPS14, RPS27, RPS3, RPS4X, RPS5, RPS6, RREB1, RRM2B, RRP15, RSRC1, RSU1, RTF1, RTN4IP1, RUFY1, RXFP1, RXRA, RYK, S100PBP, SAFB, SAFB2, SAMHD1, SANBR, SAR1A, SARAF, SATB1, SATB2, SBNO1, SBNO2, SCAF8, SCAP, SCARB1, SCD, SCFD1, SCHIP1, SCLT1, SCMH1, SCN8A, SCRG1, SDAD1, SDC2, SDCCAG8, SDF4, SEC11A, SEC23A, SEC23B, SEC24B, SEC63, SELENOI, SELL, SEMA4G, SENP1, SENP2, SENP6, SEPTIN10, SEPTIN11, SEPTIN6, SEPTIN9, SERINC1, SERINC2, SERINC3, SERPINE2, SESN2, SETD2, SETD3, SFMBT1, SFPQ, SGMS1, SHOC2, SHPK, SHPRH, SIAE, SIMC1, SIN3A, SIPA1L1, SIPA1L3, SIRT3, SIRT6, SKA3, SKAP2, SKIL, SKOR1, SKP1, SLC12A9, SLC1A4, SLC20A2, SLC25A24, SLC25A32, SLC25A43, SLC30A5, SLC30A7, SLC35D4, SLC37A4, SLC38A1, SLC38A2, SLC39A10, SLC39A6, SLC45A4, SLC47A1, SLC49A4, SLC4A7, SLC8A1, SLC9D1, SLF1, SLF2, SLIT3, SLK, SLMAP, SLTM, SMAP2, SMARCA5, SMARCC1, SMARCC2, SMC1A, SMC3, SMG1, SMN1, SMURF1, SMURF2, SMYD3, SND1, SNRK, SNRNP48, SNRPN, SNX1, SNX11, SNX13, SNX14, SNX20, SNX27, SNX4, SNX5, SNX6, SNX7, SOBP, SOX13, SPAG16, SPATA6, SPATS2, SPC24, SPECC1, SPECC1L, SPI1, SPIDR, SPPL2A, SPTAN1, SRBD1, SREBF2, SRPK1, SRPK2, SRRM2, SRSF5, SSH1, SSH2, ST13, ST7L, ST8SIA6, STAC3, STAG1, STAM, STAMBP, STAU1, STAU2, STIL, STIM1, STK3, STK38, STK39, STON2, STRBP, STRN, STRN3, STX1A, STXBP5, STYX, SUFU, SUMO2, SUPT20H, SUPV3L1, SUV39H2, SUZ12, SWT1, SYMPK, SYN3, SYNCRIP, SYNDIG1, TADA2A, TAF15, TAF1D, TAF4, TAOK1, TARS2, TASOR, TBC1D1, TBC1D23, TBC1D3, TBC1D32, TBC1D9, TBCD, TBCEL, TBX19, TCEA1, TCF25, TCFL5, TCP11L1, TDRD3, TEAD1, TECPR2, TENM3, TENT2, TEP1, TEX9, TFCP2, TFDP2, TGFB1, TGFBR3, THAP8, TIAM2, TICRR, TIMMDC1, TIPIN, TLE4, TLK1, TLK2, TLR5, TM9SF2, TM9SF3, TM9SF4, TMCO4, TMED2, TMED8, TMEM120B, TMEM164, TMEM165, TMEM209, TMEM230, TMEM245, TMEM67, TMEM91, TMPO, TMSB4X, TMTC1, TMX1, TMX4, TNIK, TNK2, TNKS, TNKS2, TNPO1, TNPO3, TNRC6A, TNRC6C, TOLLIP, TOP1, TOX2, TP53BP1, TPM4, TPST1, TPT1, TPTE, TRA2B, TRAK2, TRAPPC10, TRAPPC4, TRAPPC8, TRAPPC9, TRHDE, TRIM33, TRIM35, TRIM6, TRIML2, TRIO, TRIP12, TRIR, TRNAU1AP, TRNT1, TRPS1, TSEN2, TSLIG1, TSNARE1, TTC28, TTC33, TTLL13, TUBGCP3, TUBGCP4, TUT4, TXLNG, TXNDC16, TXNRD3, TYMS, UACA, UBA2, UBA6, UBAC2, UBAP2, UBE2F, UBE2G1, UBE2I, UBE2K, UBE2Q2, UBE2S, UBE3C, UBN2, UBQLN1, UBQLN4, UBR3, UBR5, UBXN2A, UBXN7, UGGT2, UIMC1, UNC13C, UPF2, USHBP1, USP13, USP14, USP22, USP25, USP3, USP32, USP34, USP42, USP44, USP45, USP46, USP48, UST, UTP4, UTRN, UVRAG, UXS1, VAMP3, VANGL1, VAPB, VCL, VEZT, VIPAS39, VIRMA, VMP1, VPS13A, VPS13B, VPS13C, VPS13D, VPS33B, VPS35, VPS35L, VPS37A, VPS51, VRK1, VRK2, VWA8, WARS2, WDFY1, WDFY2, WDHD1, WDPCP, WDR17, WDR20, WDR33, WDR41, WDR7, WLS, WSB1, WWC3, XPO1, XRCC5, XRN2, YARS1, YPEL2, YTHDF1, YTHDF2, YWHAE, YY1AP1, ZBTB35, ZBTB49, ZBTB8A, ZC3H12C, ZC3H18, ZC3H6, ZCCHC2, ZCCHC7, ZCRB1, ZDHHC20, ZDHHC4, ZEB1, ZFAND3, ZFAND4, ZFAND6, ZFHX4, ZFPM2, ZFR, ZFY, ZGRF1, ZMYM1, ZMYM2, ZMYM4, ZNF124, ZNF148, ZNF215, ZNF236, ZNF257, ZNF292, ZNF354B, ZNF394, ZNF410, ZNF423, ZNF425, ZNF470, ZNF512, ZNF536, ZNF562, ZNF587, ZNF609, ZNF638, ZNF646, ZNF652, ZNF775, ZNF778, ZNF800, ZNF823, ZNF827, ZNF875, ZNF880, ZNG1B, ZRANB1, ZZZ3
Column: 13048_2022_1014_MOESM1_ESM.xlsx-up_A2780-3D-SP_1_vs_A2780-C_1-Unnamed_14
Caption: significantly downregulated in ovarian CSCs compared with the monolayer cells (fold change > 1.5) (**Supplementary material**)  Additional file 1

Genes (1745): A2ML1, AAAS, AAR2, AARS1, AASS, ABCA10, ABCA13, ABCA3, ABCB10, ABCB6, ABCC1, ABCC4, ABHD12, ABHD17B, ABHD2, ABHD3, ABHD6, ABLIM1, ABLIM3, ABTB1, ACACA, ACAP2, ACER2, ACER3, ACOT11, ACOT8, ACOX1, ACP6, ACSS2, ACSS3, ACTN2, ACTN4, ACVR1, ACVR2A, ADAM9, ADAMTS12, ADAMTS19, ADAMTS7, ADAMTS9, ADAMTSL5, ADARB1, ADAT1, ADCY2, ADCY7, ADGRA3, ADGRL2, AFAP1, AFF1, AFF2, AFF3, AFF4, AFMID, AFTPH, AGGF1, AGO2, AGO3, AGPS, AGTPBP1, AHCYL2, AIG1, AIMP1, AKAP10, AKAP13, ALDH18A1, ALDH3A2, ALG1, ALG13, ALG8, ALMS1, AMBRA1, AMFR, ANAPC1, ANAPC7, ANK2, ANKFY1, ANKHD1, ANKLE2, ANKMY2, ANKRD11, ANKRD12, ANKRD13A, ANKRD13C, ANKRD27, ANKRD28, ANKRD30B, ANKRD31, ANKRD36C, ANKRD44, ANKRD46, ANKS3, ANLN, ANO5, ANO6, ANOS1, ANXA2, ANXA4, AP1B1, AP1G1, AP1M2, AP1S3, AP2B1, AP2M1, AP2S1, AP3B1, AP3D1, AP4S1, APBB1IP, APBB2, APEH, APLF, APOOL, APPBP2, ARAP1, ARAP2, AREL1, ARF4, ARFGAP2, ARFGEF3, ARHGAP1, ARHGAP11B, ARHGAP18, ARHGAP26, ARHGAP29, ARHGAP32, ARHGEF10, ARHGEF18, ARHGEF28, ARHGEF4, ARID1A, ARID1B, ARL3, ARL6IP1, ARMC2, ARMC8, ARMH3, ARPC1B, ARPC2, ARSG, ARVCF, ASB3, ASH1L, ASH2L, ASPH, ASPHD1, ASPSCR1, ATAD5, ATE1, ATF6, ATF7IP, ATG5, ATG7, ATOX1, ATP11B, ATP11C, ATP1A1, ATP1B3, ATP2A2, ATP2B1, ATP5F1A, ATP5MC1, ATP5PO, ATP6V0A1, ATP6V0B, ATP6V1C1, ATP8A2, ATP8B1, ATP8B4, ATP9A, ATP9B, ATPAF1, ATR, ATXN1, ATXN7L1, AXIN1, AXL, AZIN1, B2M, B4GALT6, BABAM2, BACH2, BAIAP2, BAIAP2L1, BANP, BAZ1A, BCAS3, BCAT1, BCL11B, BCL7A, BFAR, BICRAL, BIRC3, BIRC6, BLOC1S5, BLTP1, BLTP2, BLTP3A, BMP1, BMP2K, BMPR1A, BMPR2, BNIP3L, BRCA1, BRCA2, BRF1, BRIP1, BRIX1, BSCL2, BTBD9, BUB1B, BUD13, C19orf18, C19orf47, C1orf122, C1orf198, C1orf54, C9orf85, CA13, CABLES1, CACHD1, CACNA1C, CACNA1E, CACNB4, CACNG7, CAMK4, CAMTA1, CAPN10, CAPN2, CARD6, CARD8, CARF, CARHSP1, CASP8AP2, CASTOR2, CAT, CATSPERD, CAVIN1, CBFA2T2, CCDC102B, CCDC125, CCDC126, CCDC134, CCDC146, CCDC149, CCDC15, CCDC50, CCDC91, CCL24, CCNB1, CCNB1IP1, CCNC, CCNF, CCNI, CCNY, CCSER2, CCT6A, CCT8, CD109, CD226, CD300LB, CD44, CD52, CD59, CDC25A, CDC40, CDC42BPB, CDCA7, CDH23, CDHR5, CDIN1, CDK14, CDK17, CDS1, CDYL, CELSR1, CEMIP, CEP104, CEP112, CEP135, CEP192, CEP43, CEP57, CEP76, CEP78, CEP95, CERS5, CETN2, CFAP251, CFAP54, CFAP70, CFLAR, CHAF1B, CHSY1, CIB2, CINP, CIT, CLEC17A, CLHC1, CLK1, CLSPN, CLSTN3, CNIH3, CNIH4, CNKSR3, CNN1, CNNM2, CNOT1, CNOT10, CNOT11, CNOT2, CNOT9, CNST, CNTN4, COA3, COG1, COG2, COG4, COG5, COG6, COL5A1, COL6A1, COL6A2, COL6A3, COL8A1, COLEC12, COP1, COPB2, CORO2B, COX5B, COX8A, CPEB4, CPLANE1, CPNE1, CREB1, CREB3L2, CREB5, CREM, CRIM1, CRIP1, CRPPA, CRY2, CS, CSNK1E, CSNK1G1, CSPP1, CSRP1, CTDSPL2, CTH, CTNNA2, CTNNB1, CTPS1, CTSC, CTTNBP2, CUL7, CWC22, CYC1, CYFIP1, CYP20A1, CYP26B1, CYTH1, DAPK1, DAZAP1, DBNL, DCAF1, DCAF13, DCBLD2, DCLK1, DCLK2, DCLK3, DCPH1, DCTN2, DCTN3, DCUN1D3, DDR2, DDX21, DDX27, DDX31, DDX3Y, DDX41, DDX5, DENND11, DENND1A, DENND2B, DENND2D, DENND3, DENND4A, DEPDC5, DGKA, DGKD, DGKI, DHDDS, DHRS3, DHX34, DHX57, DIAPH3, DICER1, DIP2C, DIS3L2, DKC1, DLC1, DNAAF11, DNAAF4, DNAAF9, DNAH8, DNAI3, DNAI4, DNAJA3, DNAJC16, DNAJC6, DNAJC7, DNHD1, DNM1, DOCK1, DOCK11, DOCK2, DOCK5, DOCK6, DOCK7, DONSON, DOP1B, DRAM1, DRG2, DST, DTD1, DTL, DTNA, DTWD2, DYM, DYNC1LI1, DYNC1LI2, DYNC2H1, DYNC2I1, DYNC2LI1, ECSCR, ECT2, EDEM1, EEA1, EED, EEF2, EEF2K, EEIG1, EFCAB11, EFCAB8, EFEMP1, EFTUD2, EHD2, EHD4, EHMT1, EIF2AK4, EIF2B3, EIF2S2, EIF3B, EIF3I, EIF3K, EIF3L, EIF4A3, EIF4EBP2, EIF4G3, ELP2, ELP3, EML4, EML5, ENO1, ENO2, ENOX1, ENOX2, ENPP1, EP300, EP400, EPB41, EPB41L4A, EPB41L5, EPG5, EPHA3, EPHB2, EPHB4, EPHB6, EPS15, ERAP2, ERCC1, ERCC2, ERCC6L2, ERI3, ERMARD, ERP44, ESPL1, ESYT2, ETF1, ETHE1, ETNK1, ETS1, EVL, EXOC4, EXOC6B, EXOSC10, EXTL3, EYA3, EZH1, EZR, F3, FAM107B, FAM120A, FAM120B, FAM135A, FAM151B, FAM168B, FAM169A, FAM177A1, FAM193B, FAM20B, FAM216A, FAM53A, FAM53B, FAN1, FANCA, FANCC, FANCD2, FANCI, FANCM, FARP1, FARP2, FASN, FAU, FBL, FBN1, FBN3, FBXL13, FBXL3, FBXO33, FBXO4, FBXO7, FBXW11, FEM1C, FGD6, FGFBP1, FGFR1, FHIP1B, FHIP2B, FIBP, FIP1L1, FKBP1A, FKBP7, FLNA, FLNB, FLOT2, FN1, FOCAD, FOXK2, FOXN3, FOXP1, FRAS1, FRMD4A, FSIP1, FUT8, GAB1, GAB3, GABPB1, GABPB2, GABRB3, GABRE, GADD45A, GADD45GIP1, GALNT17, GANAB, GANC, GARIN1A, GART, GAS2, GAS7, GATAD2A, GATAD2B, GCH1, GCN1, GCSH, GDAP2, GFM1, GGT7, GINM1, GINS2, GJA1, GJB5, GK5, GLG1, GLT1D1, GLUL, GMDS, GNA12, GNB1, GOLGA4, GON4L, GPAT4, GPATCH1, GPC1, GPI, GPR137B, GPR143, GPR180, GPS2, GPT2, GRAMD1B, GRAMD4, GRB10, GRHL1, GRHPR, GRIK5, GRIN2D, GRK5, GRM4, GRN, GSAP, GSTP1, GTF2E2, H2BC12, H3-3B, HACL1, HBE1, HCFC1, HDAC11, HDGF, HDGFL2, HEATR5A, HEATR5B, HECW1, HELZ, HERC1, HERC5, HGD, HINFP, HIP1, HIPK2, HIRA, HIVEP3, HLCS, HM13, HMGCS1, HMMR, HNRNPA1, HNRNPH1, HPS3, HSBP1, HSD17B10, HSD17B12, HSPA5, HSPB1, HSPB6, HSPG2, HTT, IDS, IFITM1, IFNAR2, IFT122, IFT46, IGDCC4, IGF2BP2, IGF2BP3, IGSF1, IKZF2, IL12RB2, IL20RB, IL21R, IL4R, IL6R, ILF2, ILKAP, IMMP1L, INO80, INO80C, INPP5D, INSYN2A, INTS13, INTS2, INTS3, INTS6L, INTS9, INTU, IPCEF1, IPO11, IPO7, IQCK, IQGAP3, IQSEC1, IRAK3, IRF1, IST1, ITGA1, ITGAV, ITGB1BP2, ITGB2, ITGB4, ITGB5, ITPK1, ITPKC, ITPR2, ITPR3, ITPRID2, JMJD1C, KANSL1, KANSL1L, KAT6A, KAT6B, KAT7, KATNA1, KATNIP, KBTBD2, KCNH1, KCNH8, KCNJ6, KCNK2, KCNQ5, KCTD20, KCTD3, KDM1B, KDM2B, KDM3B, KDM4B, KHDC4, KIAA0319L, KIAA0930, KIAA1328, KIAA1549, KIAA1549L, KIF16B, KIF18A, KIF22, KIRREL3, KIZ, KLHDC4, KLHL29, KLHL7, KMT2A, KMT2D, KMT5B, KNTC1, KPNB1, KRIT1, KRT1, KRT19, KRT6B, KRT8, L3MBTL4, LAMA3, LAMA5, LAMP1, LAMTOR1, LAPTM4B, LARGE1, LARP4, LARP4B, LARP7, LARS1, LCAT, LCLAT1, LCMT1, LCORL, LDAH, LDLR, LDLRAD4, LEPR, LEPROTL1, LETMD1, LFNG, LGALS1, LGALS3BP, LIG3, LILRB3, LIMK1, LIMS1, LIN54, LMBR1, LMF1, LMLN, LMO7, LNPEP, LONP2, LPAR1, LPAR3, LPCAT1, LPXN, LRCH2, LRIG1, LRP4, LRP8, LRPPRC, LRRC41, LRRC43, LRRC49, LRRC8A, LRRK2, LRWD1, LTBP1, LTBP4, LY6G5B, LYPLAL1, MAD1L1, MAGEA3, MALT1, MAML3, MAN1B1, MAN2B2, MAP2K2, MAP3K13, MAP3K5, MAP3K9, MAP4K1, MAP4K3, MAPDA, MAPK1, MAPK4, MASP1, MAST1, MAST2, MBNL2, MBOAT1, MBOAT2, MC1R, MCFD2, MCM3, MCM3AP, MCOLN2, MCTP2, MDFIC, MDN1, ME1, MEA1, MED16, MED24, MED28, MED30, MEF2D, MESD, METTL17, METTL25, METTL3, METTL9, MGA, MGLL, MIA2, MIB1, MICAL2, MICU3, MID2, MIDN, MIER1, MIER2, MINDY4, MKNK1, MLH3, MLLT10, MLLT3, MLX, MME, MMP16, MMP9, MMS19, MOB4, MOCOS, MOCS1, MON2, MPHOSPH10, MPHOSPH6, MPP1, MPP3, MPPED2, MPZL1, MROH1, MRPL38, MRPL47, MRPS24, MRPS35, MRRF, MRTFA, MSH6, MSR1, MTA3, MTCH2, MTF2, MTHFS, MTO1, MTOR, MVB12B, MYB, MYBBP1A, MYBL2, MYH3, MYH9, MYO16, MYO1A, MYO1E, MYO9B, MYOF, MYPN, NAA25, NAA38, NAA40, NADK2, NADSYN1, NAGPA, NALF1, NARF, NARS1, NASP, NAT14, NAV1, NAV2, NAV3, NAXD, NBAS, NBPF10, NCAPH, NCEH1, NCKAP1, NCOA3, NCOA4, NCOA6, NCOR1, NDUFAF6, NDUFB11, NDUFS3, NDUFS8, NECTIN1, NEK11, NEK4, NEK6, NEK7, NELFA, NEMP1, NEURL4, NFIB, NFRKB, NHLRC2, NHS, NID1, NINL, NIPA1, NIPAL2, NIPSNAP2, NMRAL1, NNMT, NNT, NOC2L, NOD1, NOL12, NOLC1, NOM1, NOPCHAP1, NOX4, NPHP4, NPM1, NPRL3, NQO2, NR3C1, NR3C2, NR4A3, NR5A2, NR6A1, NRF1, NRG1, NRIP1, NRL, NRXN1, NSD1, NSD2, NSDHL, NSMCE2, NSUN2, NT5C3B, NT5DC3, NTN4, NUP107, NUP153, NUP155, NUP160, NUP188, NUP210L, NUP214, NUP35, NUP93, NUP98, NUSAP1, NXN, ODR4, OOSP1, OPHN1, OPTN, OR51B5, ORC5, OSBPL6, OTUD4, P2RX1, P2RX4, PABPC1, PAG1, PAIP2, PAM, PAN3, PANK2, PAPPA, PAPSS1, PARN, PARP11, PARP2, PARPBP, PARVA, PARVB, PBLD, PCCA, PCCB, PCDH9, PCGF6, PCID2, PCMT1, PCNX1, PCNX2, PCNX4, PCSK5, PDCD10, PDCD2L, PDCD6IP, PDE1C, PDE3A, PDE4D, PDE8A, PDE9A, PDGFRA, PDS5B, PDZD8, PEA15, PECR, PEX1, PEX13, PFKFB4, PFKP, PGAM5, PGD, PGS1, PHF11, PHF14, PHF20, PHF3, PHIP, PHLDB1, PHLDB2, PHRF1, PI4K2A, PI4K2B, PIAS1, PIAS2, PIEZO2, PIF1, PIGL, PIGQ, PIGU, PIK3CA, PINK1, PIP4P2, PIP5K1C, PITPNA, PITRM1, PIWIL4, PKNOX1, PKP1, PKP4, PLCB1, PLCE1, PLCG2, PLCL2, PLEKHA7, PLEKHG1, PLK1, PLPP1, PLPP3, PLXDC2, PLXNA2, PLXNB2, PNKP, PNRC1, POC1B, POC5, POFUT1, POGZ, POLA2, POLE, POLE2, POLH, POLL, POLN, POLR2G, POLR3E, POM121, POPDC1, POT1, PPA2, PPARG, PPL, PPM1B, PPM1H, PPP1R12A, PPP1R13L, PPP1R21, PPP1R7, PPP2R1A, PPP2R3C, PPP2R5A, PPP3CA, PPP6R1, PPP6R3, PRDM11, PRDM2, PREB, PRELID2, PREX2, PRIM2, PRKAR1B, PRKAR2A, PRKCB, PRKDC, PRKG1, PRP4K, PRPF3, PRRC2A, PRRC2B, PRRC2C, PRRX1, PRXL2B, PSD2, PSD3, PSEN2, PSMA5, PSMB3, PSMB6, PSPH, PSTPIP2, PTBP1, PTDSS1, PTER, PTK2B, PTPN14, PTPN22, PTPRM, PTPRS, PTPRU, PUM1, PUM3, PXYLP1, QRICH1, QSOX1, QTGAL, QTMAN, RAB11FIP4, RAB34, RAB40A, RAB40C, RACK1, RAD51C, RAI14, RALGAPB, RALGPS1, RAPGEF1, RAPGEF2, RAPGEF5, RAPH1, RARS2, RASA2, RASGRF2, RASGRP1, RASSF2, RASSF8, RAVER2, RBBP7, RBL1, RBM10, RBM27, RBM33, RBM34, RBM39, RBM43, RBMS3, RBPMS, RCAN1, RCBTB1, RCL1, RELN, RER1, REV1, RFWD3, RFX3, RFX8, RGL3, RGPD5, RGS12, RGS20, RHBDD1, RHOG, RIC1, RICTOR, RIF1, RIPOR1, RIT1, RLF, RMC1, RNF10, RNF114, RNF123, RNF126, RNF144A, RNF149, RNF168, RNF169, RNF170, RNF19B, RNF213, RNF216, RNF24, RNFT2, RNGTT, ROR1, ROR2, RPA2, RPL10A, RPL18A, RPL27, RPL29, RPL34, RPL35A, RPL36, RPL39, RPN2, RPS19, RPS2, RPS21, RPS29, RPS3A, RPS4X, RPS6KA3, RPS6KB1, RPS9, RPTOR, RRBP1, RRM1, RRP12, RRP7A, RSL1D1, RSRP1, RTEL1, RTN3, RTTN, RUFY1, RUFY2, RUNX1, RUNX2, RUVBL1, S100A11, S100A16, S100PBP, S1PR2, SACS, SAE1, SAMD3, SAP130, SARAF, SARNP, SARS2, SATB2, SBNO1, SCAF11, SCAMP1, SCAMP4, SCAP, SCARA3, SCMH1, SCML2, SCNM1, SCUBE3, SDAD1, SDC2, SDC4, SDHC, SEC13, SEC22A, SEC24A, SEC31A, SEC62, SELENOI, SELENOK, SELL, SEMA4B, SENP2, SENP5, SERAC1, SERF2, SERGEF, SERINC2, SERINC3, SETD5, SETD7, SETX, SF3B1, SFI1, SFMBT2, SFXN5, SGK3, SGPP2, SH3BGRL3, SH3RF3, SHC2, SHC3, SHKBP1, SHMT1, SHOC1, SHROOM3, SHTN1, SIL1, SIM1, SIPA1L1, SKA3, SLAIN1, SLBP, SLC10A7, SLC17A5, SLC1A5, SLC22A23, SLC25A16, SLC25A17, SLC25A24, SLC25A25, SLC25A36, SLC26A11, SLC26A7, SLC29A2, SLC30A5, SLC30A6, SLC30A7, SLC35D4, SLC35E2B, SLC35F2, SLC36A1, SLC37A3, SLC38A10, SLC38A2, SLC38A7, SLC38A9, SLC39A10, SLC39A8, SLC39A9, SLC44A2, SLC4A1AP, SLC4A4, SLC5A6, SLC71A1, SLC7A1, SLC7A2, SLC7A6, SLC7A8, SLC8A1, SLC8B1, SLC9A1, SLC9A8, SLC9D1, SMAGP, SMARCAL1, SMARCB1, SMARCC1, SMC1A, SMG6, SMIM8, SMN1, SMPDL3B, SMURF2, SMYD5, SNRNP200, SNTB2, SNTG1, SNU13, SNX1, SNX13, SNX14, SNX19, SNX2, SNX29, SNX4, SNX9, SOAT1, SORBS1, SORT1, SOX5, SP100, SP140L, SPAG9, SPECC1, SPECC1L, SPEN, SPG11, SPG21, SPIDR, SPIN1, SPIRE1, SPOCK1, SPOP, SPPL3, SPRED1, SPRR1B, SPTAN1, SQSTM1, SRP68, SRRM1, SS18L1, SS18L2, SSH2, SSX2IP, ST3GAL3, ST6GAL1, ST6GAL2, STAMBPL1, STARD10, STARD7, STAT5A, STIL, STK35, STK40, STON1-GTF2A1L, STT3A, STT3B, STX17, STXBP1, STXBP5, STYXL1, SUGP1, SULF2, SULT1A3, SULT4A1, SUPT3H, SUPT5H, SUPV3L1, SUSD1, SVEP1, SWT1, SYCP2L, SYMPK, SYN3, SYNC, SYNGAP1, SYT16, SYT6, SYTL5, TAF1, TAF2, TANC1, TANC2, TANK, TAOK1, TASOR2, TASP1, TATDN3, TBC1D1, TBC1D14, TBC1D19, TBC1D4, TBC1D8, TBP, TBX19, TC2N, TCF12, TCF25, TCF7L2, TCTN2, TDG, TDP1, TDRD12, TENM3, TENT2, TENT5A, TERF2IP, TET2, TFEC, TFRC, TGFBR1, TGIF2, THADA, THOP1, THSD4, THUMPD1, TIAL1, TIAM2, TIMM10B, TIMP1, TIPARP, TIPIN, TLE1, TLE3, TM2D1, TM7SF3, TM9SF4, TMC6, TMC7, TMCC1, TMED4, TMEFF1, TMEM109, TMEM116, TMEM128, TMEM131L, TMEM147, TMEM225B, TMEM232, TMEM245, TMEM258, TMEM259, TMEM33, TMEM38B, TMEM39A, TMEM39B, TMEM50A, TMEM50B, TMEM63A, TMEM67, TMTC1, TMTC2, TMTC3, TMTC4, TNFRSF11A, TNFRSF19, TNRC6B, TNRC6C, TOM1L2, TOMM20, TOMM6, TOP3A, TOP6BL, TOR3A, TOX3, TP53I11, TP63, TPK1, TPX2, TRAF5, TRAK1, TRAM1, TRAM2, TRAP1, TRAPPC10, TRAPPC8, TRIM2, TRIM24, TRIM45, TRIM5, TRIO, TRIP12, TRIR, TRMT61B, TRPV1, TRPV3, TRRAP, TSC2, TSG101, TSNARE1, TSPAN12, TTC17, TTC28, TTC7B, TTL, TTLL1, TTLL5, TUBA1A, TUBA1C, TUBB3, TUBB6, TUBGCP4, TULP2, TULP4, TVP23C, TVP23C-CDRT4, TXNL4B, UAP1, UBA2, UBA52, UBAP1, UBAP2, UBAP2L, UBE2D2, UBE2E3, UBE2F, UBE2H, UBE2Q2, UBE3D, UBE4B, UBR1, UCK2, UGGT1, UGGT2, UGT8, ULK4, UMPS, UNC119B, UNC13D, UNC5B, UNC5D, UNC79, UNG, URB1, URB2, UROS, USO1, USP13, USP22, USP32, USP34, USP4, USP43, USP45, USP53, USP54, USP8, USP9Y, UST, UTP18, UTP4, VAC14, VAMP3, VASH2, VAT1L, VAV3, VCAN, VDAC1, VDAC2, VDAC3, VEZT, VGLL3, VPS11, VPS13B, VPS13D, VPS18, VPS26C, VPS33B, VPS35L, VPS53, VTA1, VWF, WAC, WAPL, WARS1, WASHC2C, WASHC4, WDFY3, WDR25, WDR37, WDR4, WDR41, WDR44, WDR48, WDR49, WDR59, WDR62, WDR70, WDR75, WIPF1, WIPI1, WNK1, WRNIP1, WSB1, WSB2, WWC3, WWOX, WWTR1, XBP1, XKR6, XKRX, XPO4, XPO6, XPO7, XRCC3, XRCC5, XRN2, XXYLT1, XYLT1, YAF2, YAP1, YBX1, YBX3, YEATS2, YES1, YIF1A, YIPF1, YTHDC2, YY1, ZBTB8A, ZC3H13, ZC3H4, ZC3H7A, ZC3HAV1, ZCCHC14, ZCCHC4, ZCCHC7, ZDHHC11, ZDHHC15, ZDHHC17, ZDHHC21, ZDHHC4, ZFC3H1, ZFHX3, ZFP57, ZFP62, ZFR, ZFYVE26, ZHX3, ZMIZ1, ZMYM2, ZMYM4, ZMYND11, ZNF133, ZNF154, ZNF169, ZNF212, ZNF217, ZNF224, ZNF250, ZNF274, ZNF277, ZNF292, ZNF334, ZNF362, ZNF382, ZNF398, ZNF407, ZNF423, ZNF432, ZNF474, ZNF510, ZNF512, ZNF516, ZNF521, ZNF568, ZNF577, ZNF618, ZNF627, ZNF639, ZNF706, ZNF732, ZNF75A, ZNF75D, ZNF800, ZNF875, ZNF91, ZSWIM5, ZWILCH, ZYG11A, ZZEF1
Column: 13048_2022_1014_MOESM1_ESM.xlsx-down__A2780-3D-SP_1_vs-A2780-Unnamed_14
Caption: significantly downregulated in ovarian CSCs compared with the monolayer cells (fold change > 1.5) (**Supplementary material**)  Additional file 1

Paper: PMC9382745 (part 1 of 3)
